Paper: PMC9794594 (part 7 of 8)
Source: Rummagene, which extracts columns of genes from supplementary tables. Genes are given as human symbols even where the study used another organism, and not in the table's order.

Column: DataSheet_1.xlsx-ST12-Unnamed_1
Caption: 2021. For the ICGC-Pancreatic Cancer - Australia (ICGC-PACA-AU) cohort, data were obtained from the **Supplementary Material**  Click here for additional data file
Genes (1934): ABCA2, ABCB9, ABI2, ABL1, ABL2, ABLIM1, ABLIM2, ABLIM3, ACAP1, ACAP2, ACAP3, ACE, ACP1, ACP2, ACP5, ACSS1, ACSS2, ACTA2, ACTB, ACTC1, ACTG1, ACTG2, ACTN1, ACTN2, ACTN3, ACTN4, ACVR1, ACVR1B, ACVR1C, ACVR2A, ACVR2B, ACVRL1, ADCY1, ADCY2, ADCY3, ADCY4, ADCY5, ADCY6, ADCY7, ADCY8, ADCY9, ADH1A, ADH1B, ADH1C, ADH4, ADH5, ADH6, ADH7, ADORA2A, ADORA2B, ADRA1A, ADRA1B, ADRA1D, ADRB1, ADRB2, ADRB3, AFDN, AGA, AGAP1, AGAP2, AGRN, AGTR1, AKR1A1, AKT1, AKT2, AKT3, ALCAM, ALDH1A3, ALDH1B1, ALDH2, ALDH3A1, ALDH3A2, ALDH3B1, ALDH3B2, ALDH7A1, ALDH9A1, ALDOA, ALDOB, ALDOC, AMH, AMHR2, AMOTL1, AMPH, ANAPC1, ANAPC10, ANAPC11, ANAPC13, ANAPC2, ANAPC4, ANAPC5, ANAPC7, ANPEP, AP1B1, AP1G1, AP1M1, AP1M2, AP1S1, AP1S2, AP1S3, AP2A1, AP2A2, AP2B1, AP2M1, AP2S1, AP3B1, AP3B2, AP3D1, AP3M1, AP3M2, AP3S1, AP3S2, AP4B1, AP4E1, AP4M1, AP4S1, APAF1, APC, APC2, APPL1, AR, ARAF, ARAP1, ARAP2, ARAP3, AREG, ARF6, ARFGAP1, ARFGAP2, ARFGAP3, ARHGAP35, ARHGAP5, ARHGEF1, ARHGEF11, ARHGEF12, ARHGEF2, ARHGEF4, ARHGEF6, ARHGEF7, ARNT, ARNT2, ARPC1A, ARPC1B, ARPC2, ARPC3, ARPC4, ARPC5, ARPC5L, ARRB1, ARRB2, ARSA, ARSB, ARSG, ASAH1, ASAP1, ASAP2, ASAP3, ASH1L, ASIP, ATF2, ATF4, ATP2A2, ATP6AP1, ATP6V0A1, ATP6V0A2, ATP6V0A4, ATP6V0B, ATP6V0C, ATP6V0D1, ATP6V0D2, ATP6V1H, AVPR1A, AVPR1B, AXIN1, AXIN2, B3GALT6, B3GAT1, B3GAT2, B3GAT3, B4GALT7, BAD, BAIAP2, BAX, BCAR1, BCL2, BCL2L1, BCR, BDKRB1, BDKRB2, BDNF, BID, BIRC2, BIRC3, BIRC5, BMP2, BMP4, BMP5, BMP6, BMP7, BMP8A, BMP8B, BMPR1A, BMPR1B, BMPR2, BPGM, BRAF, BRCA2, BRK1, BTC, BTK, BTRC, BUB1, C3, CACNA1A, CACNA1B, CACNA1C, CACNA1D, CACNA1E, CACNA1F, CACNA1G, CACNA1H, CACNA1I, CACNA1S, CACNA2D1, CACNA2D2, CACNA2D3, CACNA2D4, CACNB1, CACNB2, CACNB3, CACNB4, CACNG1, CACNG2, CACNG3, CACNG4, CACNG5, CACNG6, CACNG7, CACNG8, CACYBP, CADM1, CADM3, CALCRL, CALD1, CALM1, CALM2, CALM3, CALML3, CALML5, CALML6, CAMK2A, CAMK2B, CAMK2D, CAMK2G, CAPN2, CASK, CASP3, CASP8, CASP9, CAV1, CAV2, CAV3, CBL, CBLB, CBLC, CCDC6, CCL1, CCL11, CCL13, CCL14, CCL15, CCL16, CCL17, CCL18, CCL19, CCL2, CCL20, CCL21, CCL22, CCL23, CCL24, CCL25, CCL26, CCL27, CCL28, CCL3, CCL3L1, CCL3L3, CCL4, CCL4L2, CCL5, CCL7, CCL8, CCNA1, CCNA2, CCNB1, CCNB2, CCNB3, CCND1, CCND2, CCND3, CCNE1, CCNE2, CCR1, CCR10, CCR2, CCR3, CCR4, CCR5, CCR6, CCR7, CCR8, CCR9, CD14, CD164, CD19, CD1A, CD1B, CD1C, CD1D, CD1E, CD2, CD22, CD226, CD27, CD274, CD276, CD28, CD33, CD34, CD36, CD37, CD38, CD3D, CD3E, CD3G, CD4, CD40, CD40LG, CD44, CD47, CD5, CD55, CD58, CD59, CD6, CD63, CD68, CD7, CD70, CD80, CD86, CD8A, CD8B, CD9, CD99, CDC16, CDC23, CDC25A, CDC25B, CDC25C, CDC26, CDC27, CDC42, CDH1, CDH15, CDH2, CDH3, CDH4, CDH5, CDK1, CDK2, CDK4, CDK5, CDK6, CDKN1A, CDKN1B, CDKN2A, CDKN2B, CEBPA, CER1, CFL1, CFL2, CGA, CGN, CHAD, CHD8, CHMP1B, CHMP2A, CHMP2B, CHMP3, CHMP4A, CHMP4B, CHMP4C, CHMP5, CHMP6, CHP1, CHP2, CHPF, CHPF2, CHRD, CHRM1, CHRM2, CHRM3, CHRM4, CHRM5, CHST11, CHST12, CHST13, CHST14, CHST15, CHST3, CHST7, CHSY1, CHSY3, CHUK, CKS1B, CLCF1, CLDN1, CLDN10, CLDN11, CLDN14, CLDN15, CLDN16, CLDN17, CLDN18, CLDN19, CLDN2, CLDN20, CLDN22, CLDN23, CLDN3, CLDN4, CLDN5, CLDN6, CLDN7, CLDN8, CLDN9, CLN3, CLN5, CLTA, CLTB, CLTC, CLTCL1, CNTF, CNTFR, CNTN1, CNTN2, CNTNAP1, CNTNAP2, COL11A1, COL11A2, COL1A1, COL1A2, COL2A1, COL3A1, COL4A1, COL4A2, COL4A4, COL4A6, COL5A1, COL5A2, COL5A3, COL6A1, COL6A2, COL6A3, COL6A6, COMP, CPEB1, CR1, CR2, CRB3, CREB1, CREB3, CREB3L1, CREB3L2, CREB3L3, CREB3L4, CREB5, CREBBP, CRK, CRKL, CRLF2, CSF1, CSF1R, CSF2, CSF2RA, CSF2RB, CSF3, CSF3R, CSGALNACT1, CSGALNACT2, CSK, CSNK1A1, CSNK1A1L, CSNK1D, CSNK1E, CSNK1G1, CSNK1G2, CSNK1G3, CSNK2A1, CSNK2A2, CSNK2B, CTBP1, CTBP2, CTF1, CTLA4, CTNNA1, CTNNA2, CTNNA3, CTNNB1, CTNNBIP1, CTNND1, CTNS, CTSA, CTSB, CTSC, CTSD, CTSE, CTSF, CTSG, CTSH, CTSK, CTSL, CTSO, CTSS, CTSV, CTSW, CTSZ, CTTN, CUL1, CUL2, CX3CL1, CX3CR1, CXADR, CXCL1, CXCL10, CXCL11, CXCL12, CXCL13, CXCL14, CXCL16, CXCL2, CXCL3, CXCL5, CXCL6, CXCL8, CXCL9, CXCR1, CXCR2, CXCR3, CXCR4, CXCR5, CXCR6, CXXC4, CYBA, CYBB, CYCS, CYFIP1, CYFIP2, CYP4A11, CYP4A22, DAAM1, DAAM2, DAB2, DAG1, DAPK1, DAPK2, DAPK3, DAXX, DCC, DCN, DCT, DDIT3, DES, DHH, DIAPH1, DIAPH2, DIAPH3, DKK1, DKK2, DKK4, DLAT, DLD, DMD, DNAJC6, DNASE2, DNASE2B, DNM1, DNM1L, DNM2, DNM3, DNTT, DOCK1, DOCK2, DPYSL2, DPYSL5, DRD1, DRD2, DSC2, DSE, DSG2, DSP, DUSP1, DUSP10, DUSP14, DUSP16, DUSP2, DUSP3, DUSP4, DUSP5, DUSP6, DUSP7, DUSP8, DUSP9, DVL1, DVL2, DVL3, E2F1, E2F2, E2F3, E2F4, E2F5, ECSIT, EDA, EDA2R, EDAR, EDN1, EDNRA, EDNRB, EEA1, EFNA1, EFNA2, EFNA3, EFNA4, EFNA5, EFNB1, EFNB2, EFNB3, EGF, EGFR, EGLN1, EGLN2, EGLN3, EHD1, EHD2, EHD3, EHD4, EIF4EBP1, EIF4G1, EIF4G2, EIF4G3, ELK1, ELK4, ELOB, ELOC, EMD, ENAH, ENO1, ENO2, ENO3, ENTPD4, EP300, EPAS1, EPB41, EPB41L1, EPB41L2, EPB41L3, EPHA1, EPHA2, EPHA3, EPHA4, EPHA5, EPHA6, EPHA7, EPHA8, EPHB1, EPHB2, EPHB3, EPHB4, EPHB6, EPN1, EPN2, EPN3, EPO, EPOR, EPS15, ERBB2, ERBB3, ERBB4, EREG, ESAM, ETS1, EXOC3, EXOC4, EZR, F11R, F2, F2R, FADD, FARP2, FAS, FASLG, FBP1, FBP2, FBXW11, FCER1A, FCER1G, FCER2, FCGR1A, FCGR2A, FCGR2B, FCGR2C, FCGR3A, FCGR3B, FER, FES, FGD1, FGD3, FGF1, FGF10, FGF11, FGF12, FGF13, FGF14, FGF16, FGF17, FGF18, FGF19, FGF2, FGF20, FGF21, FGF22, FGF23, FGF3, FGF4, FGF5, FGF6, FGF7, FGF8, FGF9, FGFR1, FGFR2, FGFR3, FGFR4, FH, FHIT, FLCN, FLNA, FLNB, FLNC, FLT1, FLT3, FLT3LG, FLT4, FN1, FOS, FOSL1, FOXO1, FRAT1, FRAT2, FSHB, FST, FUCA1, FYN, FZD1, FZD10, FZD2, FZD3, FZD4, FZD5, FZD6, FZD7, FZD8, FZD9, FZR1, G6PC1, G6PC2, GAA, GAB1, GAB2, GADD45A, GADD45B, GADD45G, GALC, GALM, GALNS, GAPDH, GAS1, GBA1, GCK, GDF5, GDF6, GDF7, GGA1, GGA2, GGA3, GH1, GH2, GHR, GIT1, GIT2, GJA1, GJD2, GLA, GLB1, GLG1, GLI1, GLI2, GLI3, GM2A, GNA11, GNA12, GNA13, GNAI1, GNAI2, GNAI3, GNAO1, GNAQ, GNAS, GNG12, GNPTAB, GNPTG, GNRH1, GNRH2, GNRHR, GNS, GP1BA, GP1BB, GP5, GP6, GP9, GPI, GRB2, GRK1, GRK2, GRK3, GRK4, GRK5, GRK6, GRK7, GRM1, GRM5, GSK3B, GSN, GSTP1, GUCY1A1, GUCY1A2, GUCY1B1, GUSB, GYPA, HBEGF, HCK, HCLS1, HDAC1, HDAC2, HEXA, HEXB, HGF, HGS, HGSNAT, HHIP, HIF1A, HK1, HK2, HK3, HLA-A, HLA-B, HLA-C, HLA-DMA, HLA-DMB, HLA-DOA, HLA-DOB, HLA-DPA1, HLA-DPB1, HLA-DQA1, HLA-DQA2, HLA-DQB1, HLA-DRA, HLA-DRB1, HLA-DRB3, HLA-DRB4, HLA-DRB5, HLA-E, HLA-F, HLA-G, HMMR, HRAS, HSP90AA1, HSP90AB1, HSP90B1, HSPA1A, HSPA1B, HSPA1L, HSPA2, HSPA6, HSPA8, HSPB1, HSPG2, HTR2A, HTR2B, HTR2C, HYAL1, IBSP, ICAM1, ICAM2, ICAM3, ICOS, ICOSLG, ID1, ID2, ID3, ID4, IDS, IDUA, IFNA1, IFNA10, IFNA13, IFNA14, IFNA16, IFNA17, IFNA2, IFNA21, IFNA4, IFNA5, IFNA6, IFNA7, IFNA8, IFNAR1, IFNAR2, IFNB1, IFNE, IFNG, IFNGR1, IFNGR2, IFNK, IFNL1, IFNL2, IFNL3, IFNLR1, IFNW1, IGF1, IGF1R, IGF2R, IGSF5, IHH, IKBKB, IKBKG, IL10, IL10RA, IL10RB, IL11, IL11RA, IL12A, IL12B, IL12RB1, IL12RB2, IL13, IL13RA1, IL15, IL15RA, IL17A, IL17B, IL17RA, IL17RB, IL18, IL18R1, IL18RAP, IL19, IL1A, IL1B, IL1R1, IL1R2, IL1RAP, IL2, IL20, IL20RA, IL20RB, IL21, IL21R, IL22, IL22RA1, IL22RA2, IL23A, IL23R, IL24, IL25, IL26, IL2RA, IL2RB, IL2RG, IL3, IL3RA, IL4, IL4R, IL5, IL5RA, IL6, IL6R, IL6ST, IL7, IL7R, IL9, IL9R, ILK, INHBA, INHBB, INHBC, INHBE, INPP5D, INS, INSR, INSRR, IQGAP1, IQGAP2, IQGAP3, IQSEC1, IQSEC2, IQSEC3, IRAG1, IRAK1, IRAK4, ITCH, ITGA1, ITGA10, ITGA11, ITGA2, ITGA2B, ITGA3, ITGA4, ITGA5, ITGA6, ITGA7, ITGA8, ITGA9, ITGAD, ITGAE, ITGAL, ITGAM, ITGAV, ITGAX, ITGB1, ITGB2, ITGB3, ITGB4, ITGB5, ITGB6, ITGB7, ITGB8, ITK, ITPR1, ITPR2, ITPR3, JAK1, JAK2, JAM2, JAM3, JMJD7-PLA2G4B, JUN, JUND, JUP, KCNMA1, KCNMB1, KCNMB2, KCNMB3, KCNMB4, KDR, KIT, KITLG, KLK3, KRAS, KRT18, L1CAM, LAMA1, LAMA2, LAMA3, LAMA4, LAMA5, LAMB1, LAMB2, LAMB3, LAMB4, LAMC1, LAMC2, LAMC3, LAMP1, LAMP2, LAMP3, LAMTOR3, LAPTM4A, LAPTM4B, LAPTM5, LAT, LCP2, LDHA, LDHAL6A, LDHAL6B, LDHB, LDHC, LDLR, LDLRAP1, LEF1, LEFTY1, LEFTY2, LEP, LEPR, LGMN, LHB, LIF, LIFR, LIMK1, LIMK2, LIPA, LLGL1, LLGL2, LMNA, LMO7, LPAR1, LRP2, LRP5, LRP6, LRRC4C, LTA, LTB, LTBP1, LTBR, LY96, LYN, M6PR, MAD2L1, MAD2L2, MADCAM1, MAG, MAGI1, MAGI2, MAGI3, MAN2B1, MANBA, MAP2K1, MAP2K2, MAP2K3, MAP2K4, MAP2K5, MAP2K6, MAP2K7, MAP3K1, MAP3K11, MAP3K12, MAP3K13, MAP3K14, MAP3K2, MAP3K20, MAP3K3, MAP3K4, MAP3K5, MAP3K6, MAP3K7, MAP3K8, MAP4K1, MAP4K2, MAP4K3, MAP4K4, MAPK1, MAPK10, MAPK11, MAPK12, MAPK13, MAPK14, MAPK3, MAPK7, MAPK8, MAPK8IP1, MAPK8IP2, MAPK8IP3, MAPK9, MAPKAPK2, MAPKAPK3, MAPKAPK5, MAPT, MARCKS, MARCKSL1, MAX, MC1R, MCOLN1, MDM2, MECOM, MEF2C, MET, MFSD8, MITF, MKNK1, MKNK2, MLH1, MME, MMP1, MMP14, MMP2, MMP7, MMP9, MOS, MPDZ, MPL, MPZ, MPZL1, MRAS, MS4A1, MS4A2, MSH2, MSH3, MSH6, MSN, MTOR, MVB12A, MVB12B, MYBPC3, MYC, MYD88, MYH1, MYH10, MYH11, MYH13, MYH14, MYH15, MYH2, MYH3, MYH4, MYH6, MYH7, MYH7B, MYH8, MYH9, MYL10, MYL11, MYL12A, MYL12B, MYL2, MYL3, MYL5, MYL6, MYL6B, MYL7, MYL9, MYLK, MYLK2, MYLK3, MYO10, NAGA, NAGLU, NAGPA, NAPSA, NCAM1, NCAM2, NCF1, NCF2, NCF4, NCK1, NCK2, NCKAP1, NCKAP1L, NCOA4, NECTIN1, NECTIN2, NECTIN3, NECTIN4, NEDD4, NEDD4L, NEGR1, NEO1, NEU1, NF1, NFASC, NFAT5, NFATC1, NFATC2, NFATC3, NFATC4, NFKB1, NFKB2, NFKBIA, NFKBIB, NGEF, NGF, NGFR, NKD1, NKD2, NKX3-1, NLGN1, NLGN2, NLGN3, NLGN4X, NLK, NODAL, NOG, NOS2, NOS3, NOX1, NOX3, NPC1, NPC2, NPR1, NPR2, NR4A1, NRAS, NRCAM, NRG1, NRG2, NRG3, NRG4, NRP1, NRXN1, NRXN2, NRXN3, NTF3, NTF4, NTN1, NTN3, NTN4, NTNG1, NTRK1, NTRK2, NUCLEOLIN, OCLN, OSM, OSMR, PAK1, PAK2, PAK3, PAK4, PAK5, PAK6, PALS1, PARD3, PARD6A, PARD6B, PARD6G, PARVA, PARVB, PARVG, PATJ, PAX8, PCK1, PCK2, PDCD1, PDCD1LG2, PDCD6IP, PDE3A, PDE3B, PDGFA, PDGFB, PDGFC, PDGFD, PDGFRA, PDGFRB, PDHA1, PDHA2, PDHB, PDPK1, PECAM1, PF4, PF4V1, PFKL, PFKM, PFKP, PFN1, PFN2, PFN3, PFN4, PGAM1, PGAM2, PGAM4, PGF, PGK1, PGK2, PGM1, PGM2, PGR, PIAS1, PIAS2, PIAS3, PIAS4, PIK3CA, PIK3CB, PIK3CD, PIK3CG, PIK3R1, PIK3R2, PIK3R3, PIK3R5, PIKFYVE, PIP4K2A, PIP4K2B, PIP4K2C, PIP5K1A, PIP5K1B, PIP5K1C, PITX2, PKLR, PKM, PKMYT1, PKP2, PLA2G10, PLA2G12A, PLA2G12B, PLA2G15, PLA2G1B, PLA2G2A, PLA2G2C, PLA2G2D, PLA2G2E, PLA2G2F, PLA2G3, PLA2G4A, PLA2G4B, PLA2G4D, PLA2G4E, PLA2G4F, PLA2G5, PLA2G6, PLCB1, PLCB2, PLCB3, PLCB4, PLCG1, PLCG2, PLD1, PLD2, PLEKHO2, PLK1, PLN, PLPP1, PLPP2, PLPP3, PLXNA1, PLXNA2, PLXNA3, PLXNB1, PLXNB2, PLXNB3, PLXNC1, PML, POMC, PORCN, PPARD, PPARG, PPBP, PPM1A, PPM1B, PPP1CA, PPP1CB, PPP1CC, PPP1R12A, PPP1R12B, PPP1R14A, PPP2CA, PPP2CB, PPP2R1A, PPP2R1B, PPP2R2A, PPP2R2B, PPP2R2C, PPP2R2D, PPP2R5A, PPP2R5B, PPP2R5C, PPP2R5D, PPP2R5E, PPP3CA, PPP3CB, PPP3CC, PPP3R1, PPP3R2, PPP5C, PPT1, PPT2, PRF1, PRICKLE1, PRICKLE2, PRKAA1, PRKAA2, PRKAB1, PRKAB2, PRKACA, PRKACB, PRKACG, PRKAG1, PRKAG2, PRKAG3, PRKCA, PRKCB, PRKCD, PRKCE, PRKCG, PRKCH, PRKCI, PRKCQ, PRKCZ, PRKG1, PRKG2, PRKX, PRL, PRLR, PSAP, PSAPL1, PSD, PSD2, PSD3, PSD4, PSEN1, PTCH1, PTCH2, PTEN, PTGIR, PTGS2, PTK2, PTK2B, PTPN1, PTPN11, PTPN5, PTPN6, PTPN7, PTPRB, PTPRC, PTPRF, PTPRJ, PTPRM, PTPRR, PVR, PXN, RAB11A, RAB11B, RAB11FIP1, RAB11FIP2, RAB11FIP3, RAB11FIP4, RAB11FIP5, RAB13, RAB22A, RAB23, RAB31, RAB3B, RAB4A, RAB5A, RAB5B, RAB5C, RABEP1, RAC1, RAC2, RAC3, RAD51, RAF1, RALA, RALB, RALBP1, RALGDS, RAMP1, RAMP2, RAMP3, RAP1A, RAP1B, RAPGEF1, RAPGEF2, RAPGEF3, RAPGEF4, RARA, RARB, RASA1, RASA2, RASGRF1, RASGRF2, RASGRP1, RASGRP2, RASGRP3, RASGRP4, RASSF1, RASSF5, RB1, RBL1, RBL2, RBSN, RBX1, RDX, RELA, RELB, RELN, RELT, RET, RGS3, RHOA, RHOD, RHOH, RND1, RNF41, ROBO1, ROBO2, ROBO3, ROCK1, ROCK2, RPS6KA1, RPS6KA2, RPS6KA3, RPS6KA4, RPS6KA5, RPS6KA6, RPS6KB1, RPS6KB2, RRAS, RRAS2, RUFY1, RUNX1, RUNX1T1, RUVBL1, RXRA, RXRB, RXRG, RYR2, SCARB2, SCIN, SDC1, SDC2, SDC3, SDC4, SELE, SELL, SELP, SELPLG, SEMA3A, SEMA3B, SEMA3C, SEMA3D, SEMA3E, SEMA3F, SEMA3G, SEMA4A, SEMA4B, SEMA4C, SEMA4D, SEMA4F, SEMA4G, SEMA5A, SEMA5B, SEMA6A, SEMA6B, SEMA6C, SEMA6D, SEMA7A, SENP2, SFRP1, SFRP2, SFRP4, SFRP5, SGCA, SGCB, SGCD, SGCG, SGSH, SH2D2A, SH3GL1, SH3GL2, SH3GL3, SH3GLB1, SH3GLB2, SH3KBP1, SHC1, SHC2, SHC3, SHC4, SHH, SIAH1, SIGLEC1, SIPA1, SKP1, SKP2, SLC11A1, SLC11A2, SLC17A5, SLC2A1, SLC8A1, SLC9A1, SLIT1, SLIT2, SLIT3, SMAD1, SMAD2, SMAD3, SMAD4, SMAD5, SMAD6, SMAD7, SMAD9, SMAP1, SMAP2, SMO, SMPD1, SMURF1, SMURF2, SNAI1, SNAI2, SNF8, SORBS1, SORT1, SOS1, SOS2, SOX17, SP1, SPDYA, SPDYC, SPHK1, SPHK2, SPI1, SPN, SPP1, SPTAN1, SRC, SRD5A2, SRF, SRGAP1, SRGAP2, SRGAP3, SSH1, SSH2, SSH3, SSX2IP, STAM, STAM2, STAMBP, STAT1, STAT3, STAT5A, STAT5B, STK3, STK36, STK4, STMN1, SUFU, SUMF1, SV2A, SV2B, SV2C, SYK, SYMPK, TAB1, TAB2, TAOK1, TAOK2, TAOK3, TBL1X, TBL1XR1, TBL1Y, TCF7, TCF7L1, TCF7L2, TCIRG1, TFDP1, TFG, TFRC, TGFA, TGFB1, TGFB2, TGFB3, TGFBR1, TGFBR2, THBS1, THBS2, THBS3, THBS4, THPO, THY1, TIAM1, TIAM2, TJAP1, TJP1, TJP2, TJP3, TLN1, TLN2, TLR2, TLR4, TLR5, TMSB4X, TMSB4Y, TNC, TNF, TNFRSF10A, TNFRSF10B, TNFRSF10C, TNFRSF10D, TNFRSF11A, TNFRSF11B, TNFRSF12A, TNFRSF13B, TNFRSF13C, TNFRSF14, TNFRSF17, TNFRSF18, TNFRSF19, TNFRSF1A, TNFRSF1B, TNFRSF21, TNFRSF25, TNFRSF4, TNFRSF6B, TNFRSF8, TNFRSF9, TNFSF10, TNFSF11, TNFSF12, TNFSF13, TNFSF13B, TNFSF14, TNFSF15, TNFSF18, TNFSF4, TNFSF8, TNFSF9, TNN, TNNC1, TNNI3, TNNT2, TNR, TNXB, TP53, TPI1, TPM1, TPM2, TPM3, TPM4, TPO, TPP1, TPR, TRAF1, TRAF2, TRAF3, TRAF4, TRAF5, TRAF6, TSG101, TSLP, TTN, TUBA1A, TUBA1B, TUBA1C, TUBA3C, TUBA3D, TUBA3E, TUBA4A, TUBA8, TUBAL3, TUBB, TUBB1, TUBB2A, TUBB2B, TUBB3, TUBB4A, TUBB4B, TUBB6, TUBB8, TXK, TYMP, TYR, TYRP1, UNC5A, UNC5B, UNC5C, UNC5D, USP8, UST, VANGL1, VANGL2, VAPA, VASP, VAV1, VAV2, VAV3, VCAM1, VCAN, VCL, VEGFA, VEGFB, VEGFC, VEGFD, VHL, VPS25, VPS28, VPS36, VPS37A, VPS37B, VPS37C, VPS37D, VPS45, VPS4A, VPS4B, VTA1, VTN, VWF, WAS, WASF1, WASF2, WASF3, WASL, WIF1, WNT1, WNT10A, WNT10B, WNT11, WNT16, WNT2, WNT2B, WNT3, WNT3A, WNT4, WNT5A, WNT5B, WNT6, WNT7A, WNT7B, WNT8A, WNT8B, WNT9A, WNT9B, WWP1, XCL1, XCL2, XCR1, XIAP, XYLT1, XYLT2, YBX3, YES1, YWHAQ, YWHAZ, ZBTB16, ZFYVE16, ZFYVE9, ZIC2, ZYX

Column: DataSheet_1.xlsx-ST12-Unnamed_6
Caption: 2021. For the ICGC-Pancreatic Cancer - Australia (ICGC-PACA-AU) cohort, data were obtained from the **Supplementary Material**  Click here for additional data file
Genes (1265): AACS, AADAT, AANAT, ABAT, ABCA1, ABCA10, ABCA12, ABCA13, ABCA2, ABCA3, ABCA4, ABCA5, ABCA6, ABCA7, ABCA8, ABCA9, ABCB1, ABCB10, ABCB11, ABCB4, ABCB5, ABCB6, ABCB7, ABCB8, ABCB9, ABCC1, ABCC10, ABCC11, ABCC12, ABCC2, ABCC3, ABCC4, ABCC5, ABCC6, ABCC8, ABCC9, ABCD1, ABCD2, ABCD3, ABCD4, ABCG1, ABCG2, ABCG4, ABCG5, ABCG8, ACAA1, ACAA2, ACACA, ACACB, ACAD8, ACADL, ACADM, ACADS, ACADSB, ACADVL, ACAP1, ACAP2, ACAP3, ACAT1, ACAT2, ACHE, ACLY, ACMSD, ACO1, ACO2, ACOT12, ACOT8, ACOX1, ACOX2, ACOX3, ACSL1, ACSL3, ACSL4, ACSL5, ACSL6, ACSM1, ACSM2A, ACSM3, ACSM4, ACSM5, ACSS1, ACSS2, ACSS3, ACY1, ACY3, ACYP1, ACYP2, ADCY1, ADCY2, ADCY3, ADCY4, ADCY5, ADCY6, ADCY7, ADCY8, ADCY9, ADH1A, ADH1B, ADH1C, ADH4, ADH5, ADH6, ADH7, ADIPOQ, ADIPOR1, ADIPOR2, ADO, ADORA2A, ADORA2B, ADPRM, ADRA1A, ADRA1B, ADRA1D, ADRB1, ADRB2, ADRB3, ADSL, ADSS1, ADSS2, AFMID, AGAP1, AGAP2, AGMAT, AGPAT1, AGPAT2, AGPAT3, AGPAT4, AGPS, AGRP, AGTR1, AGXT, AGXT2, AHCY, AHCYL1, AHCYL2, AKR1A1, AKR1B1, AKR1B10, AKR1C1, AKR1C2, AKR1C3, AKR1C4, AKR1D1, AKT1, AKT2, AKT3, ALAS1, ALAS2, ALDH18A1, ALDH1A1, ALDH1A2, ALDH1A3, ALDH1B1, ALDH2, ALDH3A1, ALDH3A2, ALDH3B1, ALDH3B2, ALDH4A1, ALDH5A1, ALDH6A1, ALDH7A1, ALDH9A1, ALDOA, ALDOB, ALDOC, ALOX12, ALOX12B, ALOX15, ALOX15B, ALOX5, AMACR, AMD1, AMDHD1, AMT, ANGPTL4, ANPEP, AOC1, AOC2, AOC3, AOX1, AP2A1, AP2A2, AP2B1, AP2M1, AP2S1, APOA1, APOA2, APOA5, APOC3, AQP1, AQP7, ARAP1, ARAP2, ARAP3, ARF6, ARFGAP1, ARFGAP2, ARFGAP3, ARG1, ARG2, ARRB1, ARRB2, ASAP1, ASAP2, ASAP3, ASL, ASMT, ASNS, ASPA, ASS1, ATF4, ATP1A1, ATP1A2, ATP1A3, ATP1A4, ATP1B1, ATP1B2, ATP1B3, ATP1B4, ATP2A1, ATP2A2, ATP2A3, ATP2B1, ATP2B2, ATP2B3, ATP2B4, AUH, AVPR1A, AVPR1B, AWAT2, AZIN2, BAAT, BCAT1, BCAT2, BCKDHA, BCKDHB, BCO1, BDH1, BDH2, BDKRB1, BDKRB2, BHLHA15, BHMT, BPGM, BST1, BUD23, CA2, CA4, CACNA1A, CACNA1B, CACNA1C, CACNA1D, CACNA1E, CACNA1F, CACNA1G, CACNA1H, CACNA1I, CACNA1S, CAD, CALM1, CALM2, CALM3, CALML3, CALML5, CALML6, CAMK2A, CAMK2B, CAMK2D, CAMK2G, CAMK4, CAMKK1, CAMKK2, CAT, CBL, CBLB, CBLC, CBR1, CBR3, CBS, CCKAR, CCKBR, CCR5, CD36, CD38, CDA, CDC42, CDIPT, CDO1, CDS1, CDS2, CES1, CES2, CES5A, CFTR, CGA, CHAT, CHDH, CHKA, CHKB, CHMP1B, CHMP2A, CHMP2B, CHMP3, CHMP4A, CHMP4B, CHMP4C, CHMP5, CHMP6, CHP1, CHP2, CHPT1, CHRM1, CHRM2, CHRM3, CHRM5, CHRNA7, CHUK, CKB, CKM, CKMT1A, CKMT1B, CKMT2, CLTA, CLTB, CLTC, CLTCL1, CNDP1, COMT, CPS1, CPT1A, CPT1B, CPT1C, CPT2, CRAT, CRLS1, CROT, CRYL1, CS, CSAD, CSF1R, CTH, CXCR1, CXCR2, CXCR4, CYP11A1, CYP11B1, CYP11B2, CYP17A1, CYP19A1, CYP1A1, CYP1A2, CYP1B1, CYP21A2, CYP26A1, CYP26B1, CYP26C1, CYP27A1, CYP2A13, CYP2A6, CYP2A7, CYP2B6, CYP2C18, CYP2C19, CYP2C8, CYP2C9, CYP2D6, CYP2E1, CYP2F1, CYP2J2, CYP2S1, CYP2U1, CYP3A4, CYP3A43, CYP3A5, CYP3A7, CYP4A11, CYP4A22, CYP4F2, CYP4F3, CYP7A1, CYP7B1, CYP8B1, CYSLTR1, CYSLTR2, DAB2, DAO, DBH, DBI, DBT, DCT, DCXR, DDC, DDO, DECR2, DGAT1, DGAT2, DGKA, DGKB, DGKD, DGKE, DGKG, DGKH, DGKI, DGKQ, DGKZ, DHDH, DHRS3, DHRS4, DHRS4L2, DHRS9, DLAT, DLD, DLST, DMGDH, DNAJC6, DNM1, DNM1L, DNM2, DNM3, DPYD, DPYS, DRD1, DRD5, ECH1, ECHS1, ECI1, ECI2, EDNRA, EDNRB, EEA1, EGF, EGFR, EHD1, EHD2, EHD3, EHD4, EHHADH, ELK1, ENO1, ENO2, ENO3, ENPP2, ENPP6, EPHX1, EPHX2, EPN1, EPN2, EPN3, EPS15, ERBB2, ERBB3, ERBB4, ETNK1, ETNK2, F2R, FABP1, FABP2, FABP3, FABP4, FABP5, FABP6, FABP7, FADS2, FAH, FAR1, FAR2, FBP1, FBP2, FCSK, FGFR2, FGFR3, FGFR4, FH, FLT1, FMO1, FMO2, FMO3, FMO4, FMO5, FOXA2, FOXA3, FPGT, FSHB, FTCD, FXYD2, G6PC1, G6PC2, G6PD, GAD1, GAD2, GALM, GAMT, GAPDH, GATM, GCAT, GCDH, GCK, GCLC, GCLM, GFPT1, GFPT2, GFUS, GGCT, GGT1, GGT5, GGT6, GGT7, GIT1, GIT2, GK, GK2, GLDC, GLO1, GLS, GLS2, GLUD1, GLUD2, GLUL, GLYCTK, GMDS, GMPPA, GMPPB, GMPS, GNA11, GNA14, GNA15, GNAL, GNAQ, GNAS, GNMT, GNPAT, GNRH1, GNRH2, GNRHR, GOT1, GOT2, GPAM, GPAT2, GPAT3, GPAT4, GPD1, GPD1L, GPD2, GPI, GPT, GPT2, GPX1, GPX2, GPX3, GPX4, GPX5, GPX6, GPX7, GRB2, GRHPR, GRIN1, GRIN2A, GRIN2C, GRIN2D, GRK1, GRK2, GRK3, GRK4, GRK5, GRK6, GRK7, GRM1, GRM5, GRPR, GSR, GSS, GSTA1, GSTA2, GSTA3, GSTA4, GSTA5, GSTK1, GSTM1, GSTM2, GSTM3, GSTM4, GSTM5, GSTO1, GSTO2, GSTP1, GSTT1, GSTT2, GSTZ1, GUSB, HAAO, HACL1, HADH, HADHA, HADHB, HAGH, HAGHL, HAL, HAO1, HAO2, HBEGF, HDC, HEMK1, HES1, HGD, HGS, HHEX, HIBADH, HIBCH, HK1, HK2, HK3, HLA-A, HLA-B, HLA-C, HLA-E, HLA-F, HLA-G, HMGCL, HMGCS1, HMGCS2, HNF1A, HNF1B, HNF4A, HNF4G, HNMT, HPD, HPGDS, HPRT1, HRAS, HRH1, HRH2, HSD11B1, HSD11B2, HSD17B1, HSD17B10, HSD17B12, HSD17B2, HSD17B3, HSD17B4, HSD17B6, HSD17B7, HSD17B8, HSD3B1, HSD3B2, HSPA1A, HSPA1B, HSPA1L, HSPA2, HSPA6, HSPA8, HTR2A, HTR2B, HTR2C, HTR4, HTR5A, HTR6, HTR7, IAPP, IDH1, IDH2, IDH3A, IDH3B, IDH3G, IDO1, IDO2, IGF1R, IKBKB, IKBKG, IL2RA, IL2RB, IL2RG, IL4I1, ILK, IMPA1, IMPA2, IMPDH1, IMPDH2, INMT, INPP1, INPP4A, INPP4B, INPP5A, INPP5B, INPP5D, INPP5E, INPP5J, INPP5K, INPPL1, INS, IPMK, IPPK, IQSEC1, IQSEC2, IQSEC3, IRS1, IRS2, IRS4, ISYNA1, ITCH, ITPA, ITPK1, ITPKA, ITPKB, ITPR1, ITPR2, ITPR3, IVD, JAK2, JMJD7-PLA2G4B, JUN, KDR, KHK, KIT, KMO, KRAS, KYNU, L2HGDH, LAP3, LCAT, LCLAT1, LCMT1, LCMT2, LDHA, LDHAL6A, LDHAL6B, LDHB, LDHC, LDHD, LDLR, LDLRAP1, LEP, LEPR, LHB, LHCGR, LPCAT1, LPCAT2, LPCAT3, LPCAT4, LPGAT1, LPL, LRAT, LTA4H, LTB4R2, LTC4S, LYPLA1, LYPLA2, MAFA, MAOA, MAOB, MAP2K1, MAP2K2, MAP2K3, MAP2K4, MAP2K6, MAP2K7, MAP3K1, MAP3K2, MAP3K3, MAP3K4, MAPK1, MAPK10, MAPK11, MAPK12, MAPK13, MAPK14, MAPK3, MAPK7, MAPK8, MAPK9, MARS1, MARS2, MAT1A, MAT2A, MAT2B, MBOAT1, MBOAT2, MBOAT7, MCCC1, MCCC2, MCEE, MDH1, MDH2, MDM2, ME1, ME2, ME3, MET, METTL2B, METTL6, MGST1, MGST2, MGST3, MIF, MINPP1, MIOX, MLYCD, MMP1, MMP14, MMP2, MMUT, MNX1, MPI, MPV17, MPV17L, MTMR1, MTMR2, MTMR6, MTMR7, MTOR, MVB12A, MVB12B, MVK, MYLK, MYLK2, MYLK3, NAA80, NAGS, NAT1, NAT2, NEDD4, NEDD4L, NEUROD1, NEUROG3, NFKB1, NFKBIA, NFKBIB, NFKBIE, NIT2, NKX2-2, NKX6-1, NOS1, NOS2, NOS3, NPY, NR1H3, NR5A2, NRAS, NTRK1, NTSR1, NUDT12, NUDT19, OAT, OCRL, ODC1, OGDH, OGDHL, OLR1, ONECUT1, OPLAH, OTC, OXCT1, OXCT2, OXTR, P2RX1, P2RX2, P2RX3, P2RX4, P2RX5, P2RX6, P2RX7, P4HA1, P4HA2, P4HA3, PAFAH1B1, PAFAH1B2, PAFAH1B3, PAFAH2, PAOX, PAPSS1, PAPSS2, PARD3, PARD6A, PARD6B, PARD6G, PAX4, PAX6, PC, PCCA, PCCB, PCK1, PCK2, PCYT1A, PCYT1B, PCYT2, PDCD6IP, PDE1A, PDE1B, PDE1C, PDGFRA, PDGFRB, PDHA1, PDHA2, PDHB, PDPK1, PDX1, PECR, PEMT, PEX1, PEX10, PEX11A, PEX11B, PEX11G, PEX12, PEX13, PEX14, PEX16, PEX19, PEX2, PEX26, PEX3, PEX5, PEX6, PEX7, PFKFB1, PFKFB2, PFKFB3, PFKFB4, PFKL, PFKM, PFKP, PGAM1, PGAM2, PGAM4, PGD, PGK1, PGK2, PGM1, PGM2, PGS1, PHGDH, PHKA1, PHKA2, PHKB, PHKG1, PHKG2, PHOSPHO1, PHPT1, PHYH, PI4KA, PI4KB, PIK3C2A, PIK3C2B, PIK3C2G, PIK3C3, PIK3CA, PIK3CB, PIK3CD, PIK3CG, PIK3R1, PIK3R2, PIK3R3, PIK3R5, PIKFYVE, PIP4K2A, PIP4K2B, PIP4K2C, PIP5K1A, PIP5K1B, PIP5K1C, PIPOX, PISD, PKLR, PKM, PLA2G10, PLA2G12A, PLA2G12B, PLA2G15, PLA2G1B, PLA2G2A, PLA2G2C, PLA2G2D, PLA2G2E, PLA2G2F, PLA2G3, PLA2G4A, PLA2G4B, PLA2G4E, PLA2G5, PLA2G6, PLA2G7, PLCB1, PLCB2, PLCB3, PLCB4, PLCD1, PLCD3, PLCD4, PLCE1, PLCG1, PLCG2, PLCZ1, PLD1, PLD2, PLIN1, PLN, PLPP1, PLPP2, PLPP3, PLTP, PMM1, PMM2, PMVK, PNMT, PNPLA4, POMC, PPARA, PPARD, PPARG, PPARGC1A, PPAT, PPID, PPP3CA, PPP3CB, PPP3CC, PPP3R1, PPP3R2, PRDX1, PRDX5, PRKAA1, PRKAA2, PRKAB1, PRKAB2, PRKACA, PRKACB, PRKACG, PRKAG1, PRKAG2, PRKAG3, PRKCA, PRKCB, PRKCD, PRKCG, PRKCI, PRKCQ, PRKCZ, PRKX, PRODH, PRODH2, PSAT1, PSD, PSD2, PSD3, PSD4, PSPH, PTAFR, PTDSS1, PTDSS2, PTEN, PTGDS, PTGER1, PTGER3, PTGES, PTGES2, PTGFR, PTGIS, PTGS1, PTGS2, PTK2B, PTPN11, PXMP2, PXMP4, PYCR1, PYCR2, PYCR3, RAB11A, RAB11B, RAB11FIP1, RAB11FIP2, RAB11FIP3, RAB11FIP4, RAB11FIP5, RAB22A, RAB31, RAB4A, RAB5A, RAB5B, RAB5C, RABEP1, RAF1, RBSN, RDH10, RDH11, RDH12, RDH16, RDH5, RDH8, RELA, RET, RETSAT, RNF41, RPE, RPE65, RPEL1, RRM1, RRM2, RRM2B, RUFY1, RXRA, RXRB, RXRG, RYR1, RYR2, RYR3, SARDH, SAT1, SAT2, SCD, SCD5, SCLY, SCP2, SDHA, SDHB, SDHC, SDHD, SDS, SEPHS1, SEPHS2, SH3GL1, SH3GL2, SH3GL3, SH3GLB1, SH3GLB2, SH3KBP1, SHMT1, SHMT2, SLC25A10, SLC25A17, SLC25A31, SLC25A4, SLC25A5, SLC25A6, SLC27A1, SLC27A2, SLC27A4, SLC27A5, SLC27A6, SLC2A1, SLC2A2, SLC2A4, SLC38A3, SLC4A4, SLC8A1, SLC8A2, SLC8A3, SLC9A3, SMAP1, SMAP2, SMS, SMURF1, SMURF2, SNF8, SOCS3, SOD1, SOD2, SORBS1, SORD, SOS1, SOS2, SPHK1, SPHK2, SRC, SRD5A1, SRD5A2, SRD5A3, SRM, SRR, STAM, STAM2, STAMBP, STAT3, STK11, STS, SUCLA2, SUCLG1, SUCLG2, SULT1E1, SULT2B1, SYNJ1, SYNJ2, TACR1, TACR2, TACR3, TAP1, TAP2, TAT, TBXA2R, TBXAS1, TDO2, TFRC, TH, TK1, TK2, TNF, TNFRSF1A, TNFRSF1B, TNNC1, TNNC2, TPH1, TPH2, TPI1, TPMT, TPO, TRADD, TRAF2, TRAF6, TRHR, TRMT11, TRPC1, TSG101, TXNDC12, TYMP, TYR, TYRP1, UBC, UCK1, UCK2, UCKL1, UCP1, UGDH, UGP2, UGT1A1, UGT1A10, UGT1A3, UGT1A4, UGT1A5, UGT1A6, UGT1A7, UGT1A8, UGT1A9, UGT2A1, UGT2A3, UGT2B10, UGT2B11, UGT2B15, UGT2B17, UGT2B28, UGT2B4, UGT2B7, UMPS, UPB1, UPP1, UPP2, UROC1, USP8, VDAC1, VDAC2, VDAC3, VPS25, VPS28, VPS36, VPS37A, VPS37B, VPS37C, VPS37D, VPS45, VPS4A, VPS4B, VTA1, WARS1, WARS2, WWP1, XDH, XYLB, YOD1

Column: DataSheet_1.xlsx-ST12-Unnamed_10
Caption: 2021. For the ICGC-Pancreatic Cancer - Australia (ICGC-PACA-AU) cohort, data were obtained from the **Supplementary Material**  Click here for additional data file
Genes (87): A2M, ACVR1B, ACVRL1, BAK1, CBL, CCL7, CCR1, CD14, CD36, CD38, CD44, CD9, CNTFR, CRLF2, CSF1, CSF2, CSF2RA, CSF2RB, CSF3R, CXCL1, CXCL10, CXCL11, CXCL13, CXCL3, CXCL9, DNTT, EBI3, FAS, GRB2, HAX1, HMOX1, IFNAR1, IFNGR1, IFNGR2, IL10RB, IL12RB1, IL13RA1, IL15RA, IL17RA, IL17RB, IL18R1, IL1B, IL1R1, IL1R2, IL2RA, IL2RG, IL3RA, IL4R, IL6, IL6ST, IL7, IL9R, INHBE, IRF1, IRF9, ITGA4, ITGB3, JUN, LEPR, LTB, LTBR, MAP3K8, MYD88, OSMR, PDGFC, PF4, PIK3R5, PIM1, PLA2G2A, PTPN1, PTPN11, PTPN2, REG1A, SOCS1, SOCS3, STAM2, STAT1, STAT2, STAT3, TGFB1, TLR2, TNF, TNFRSF12A, TNFRSF1A, TNFRSF1B, TNFRSF21, TYK2

Column: DataSheet_1.xlsx-ST12-Unnamed_11
Caption: 2021. For the ICGC-Pancreatic Cancer - Australia (ICGC-PACA-AU) cohort, data were obtained from the **Supplementary Material**  Click here for additional data file
Genes (40): ABCC8, AKT3, CHGA, DCX, DPP4, ELP4, FOXA2, FOXO1, G6PC2, GCG, GCK, HNF1A, IAPP, INS, INSM1, ISL1, LMO2, MAFB, NEUROD1, NEUROG3, NKX2-2, NKX6-1, PAK3, PAX4, PAX6, PCSK1, PCSK2, PDX1, PKLR, SCGN, SEC11A, SLC2A2, SPCS1, SRP14, SRP9, SRPRB, SST, STXBP1, SYT13, VDR

Column: DataSheet_1.xlsx-ST12-Unnamed_12
Caption: 2021. For the ICGC-Pancreatic Cancer - Australia (ICGC-PACA-AU) cohort, data were obtained from the **Supplementary Material**  Click here for additional data file
Genes (105): ACACA, ACTR2, ACTR3, ADCY2, AKT1, AKT1S1, AP2M1, ARF1, ARHGDIA, ARPC3, ATF1, CAB39, CAB39L, CALR, CAMK4, CDK1, CDK2, CDK4, CDKN1A, CDKN1B, CFL1, CLTC, CSNK2B, CXCR4, DAPP1, DDIT3, DUSP3, E2F1, ECSIT, EGFR, EIF4E, FASLG, FGF17, FGF22, FGF6, GNA14, GNGT1, GRB2, GRK2, GSK3B, HRAS, HSP90B1, IL2RG, IL4, IRAK4, ITPR2, LCK, MAP2K3, MAP2K6, MAP3K7, MAPK1, MAPK10, MAPK8, MAPK9, MAPKAP1, MKNK1, MKNK2, MYD88, NCK1, NFKBIB, NGF, NOD1, PAK4, PDK1, PFN1, PIK3R3, PIKFYVE, PIN1, PITX2, PLA2G12A, PLCB1, PLCG1, PPP1CA, PPP2R1B, PRKAA2, PRKAG1, PRKAR2A, PRKCB, PTEN, PTPN11, RAC1, RAF1, RALB, RIPK1, RIT1, RPS6KA1, RPS6KA3, RPTOR, SFN, SLA, SLC2A1, SMAD2, SQSTM1, STAT2, TBK1, THEM4, TIAM1, TNFRSF1A, TRAF2, TRIB3, TSC2, UBE2D3, UBE2N, VAV3, YWHAB
